Paper: PMC9287549
Gene lists read by software from the paper's tables and supplementary files (Rummagene). Names were converted to human gene symbols, whatever the organism studied; row order is not kept.

Column: 41598_2022_16341_MOESM3_ESM.xlsx-Table_S1-Table_S1_267_differentlly_expressed_mRNAs_DE-mRNAs_between_HCCs_and_non-HCCs
Caption: training set. 267 DE-mRNAs (including 184 up-regulated and 83 down-regulated mRNAs in HCC) (Fig. **S1**)  Supplementary Tables
Genes (267): ACAN, ACKR5, ADGRG7, ADH4, ADRA1A, AKR1B10, ANLN, APLN, APOF, ARHGAP11A, ARHGEF39, ASF1B, ASPG, ASPM, AURKA, AURKB, AVPR1A, B4GALNT1, BCAN, BCO2, BIRC5, BUB1, BUB1B, C5orf34, C7, C9, CA12, CABYR, CCBE1, CCNA2, CCNB1, CCNB2, CCNE1, CD5L, CDC20, CDC25C, CDC45, CDC6, CDCA2, CDCA3, CDCA5, CDCA7, CDCA8, CDHR2, CDK1, CDKN2A, CDKN3, CDT1, CELSR3, CENPA, CENPE, CENPF, CENPI, CENPK, CENPM, CEP55, CFP, CKAP2L, CLEC4G, CLRN3, CLSPN, CLTRN, CNDP1, COCH, COL15A1, COLEC10, COX4I2, CRHBP, CRYBG2, CTHRC1, CTNNA3, CYP2A6, CYP2A7, CYP2B6, CYP2C8, CYP2E1, CYP39A1, CYP3A4, DBH, DCN, DEPDC1, DEPDC1B, DIAPH3, DIRAS3, DLGAP5, DNASE1L3, DPT, DTL, DUSP9, E2F1, E2F2, E2F7, E2F8, ECM1, EEF1A2, ELFN2, EME1, EPS8L3, ERCC6L, ERFE, ESM1, ESR1, EXO1, FAM111B, FBXO43, FCN3, FOSB, FOXM1, FOXS1, GABRD, GCGR, GINS1, GLS2, GLYAT, GNAZ, GPC3, GPM6A, GPR19, GPRIN1, GTSE1, GYS2, HAMP, HAO2, HASPIN, HGFAC, HIGD1B, HJURP, HMMR, HOXD8, HSD17B13, ID1, IGF2, IGFALS, IL13RA2, IQGAP3, KBTBD11, KCNN2, KIF14, KIF15, KIF18A, KIF18B, KIF20A, KIF23, KIF2C, KIF4A, KIFC1, LEF1, LHX4, LYPD1, LYVE1, MAPK8IP2, MAPT, MARCO, MCM10, MDK, MELK, MESP2, MFSD2A, MKI67, MMP11, MND1, MOGAT2, MRAP2, MT1E, MT1F, MT1G, MT1H, MT1M, MT1X, MT2A, MTFR2, MUC13, MUC6, MXD3, MYBL2, MYCN, NAT2, NCAPG, NCAPH, NDC80, NEIL3, NEK2, NNMT, NOX4, NQO1, NTF3, NUF2, NXPH4, OLFML2B, OR51E1, ORC1, ORC6, PARPBP, PBK, PCK1, PIF1, PITPNM3, PKMYT1, PLK1, PLVAP, PLXDC1, POLQ, PRC1, PRSS8, PTH1R, PTTG1, PXDNL, PZP, RAB3B, RAD54L, RASD2, RDM1, RECQL4, RET, RETREG1, RFX8, RRM2, RTKN2, SAPCD1, SCX, SFN, SFRP1, SGO1, SHCBP1, SIX4, SKA1, SKA3, SLC22A1, SLC25A47, SLC26A6, SLC2A5, SLC7A11, SP6, SPC24, SPC25, SPINK1, SPINK5, SPOCK1, SRD5A2, STAB2, STC2, SULT1C2, TCF19, TEDC2, TGM3, THBS4, THRSP, THY1, TICRR, TNFRSF4, TOP2A, TP73, TRAIP, TRIP13, TROAP, TSLP, TTC36, TTK, UBD, UBE2C, UBE2T, UHRF1, UROC1, VIPR1, WNK4, XRCC2, ZWINT

Column: 41598_2022_16341_MOESM3_ESM.xlsx-Table_S2-Table_S2_82_mRNAs_significantly_associated_with_OS_of_HCC
Caption: training set. 267 DE-mRNAs (including 184 up-regulated and 83 down-regulated mRNAs in HCC) (Fig. **S1**)  Supplementary Tables
Genes (83): ACKR5, ADH4, ANLN, AURKB, BIRC5, BUB1, BUB1B, CCNA2, CCNB1, CDC20, CDC25C, CDC45, CDC6, CDCA2, CDCA3, CDCA5, CDCA8, CDK1, CDT1, CENPA, CENPE, CENPI, CENPM, CEP55, CKAP2L, CLSPN, CTHRC1, DEPDC1, DEPDC1B, DLGAP5, DNASE1L3, E2F1, E2F2, ERCC6L, EXO1, GINS1, GNAZ, GTSE1, HJURP, HMMR, ID1, IQGAP3, KIF15, KIF18A, KIF18B, KIF20A, KIF23, KIF2C, KIF4A, KIFC1, MCM10, MELK, MKI67, MYBL2, NCAPG, NCAPH, NDC80, NEIL3, NEK2, NUF2, ORC1, ORC6, PBK, PLK1, PTTG1, RAD54L, RECQL4, RRM2, SGO1, SHCBP1, SKA1, SKA3, SPC25, STC2, TEDC2, TICRR, TRAIP, TRIP13, TROAP, TTK, UBE2C, UBE2T, ZWINT

Column: 41598_2022_16341_MOESM3_ESM.xlsx-Table_S8-Table_S8_357_CNV_genes_significantly_associated_with_OS_of_HCC
Caption: training set. 267 DE-mRNAs (including 184 up-regulated and 83 down-regulated mRNAs in HCC) (Fig. **S1**)  Supplementary Tables
Genes (336): ABCC4, ACOD1, ACP6, ADORA2B, AKAP11, ALG11, ALG5, ALOX5AP, AMER2, ANKRD34A, ANKRD35, ARL11, ATP12A, ATP7B, B3GLCT, BCL9, BOLA1, BORA, BRCA2, C1QTNF9, C1QTNF9B, CA4, CAB39L, CAMTA1, CBY2, CCDC122, CCDC144A, CCDC169, CCDC169-SOHLH2, CCDC70, CCNA1, CD160, CDADC1, CDK8, CDRT15, CDRT4, CDX2, CENPV, CHD1L, CKAP2, CLN5, CLYBL, CNMD, COG3, COG6, COMMD6, CPAP, CPB2, CRYL1, CSNK1A1L, CYSLTR2, DACH1, DCLK1, DCT, DGKH, DHRS12, DIAPH3, DIS3, DISP3, DLEU7, DNAJC15, DNAJC3, DOCK9, DZIP1, EBPL, EDNRB, EEF1AKMT1, ELF1, ENOX1, EPSTI1, ERGIC1, ERICH6B, ESD, EXOSC8, FAM124A, FAM216B, FARP1, FBXL3, FBXW10B, FCGR1A, FGF9, FLT1, FLT3, FMO5, FNDC3A, FOXO1, FREM2, FRY, GJA3, GJA5, GJA8, GJB2, GJB6, GOLPH3L, GPALPP1, GPHRA, GPHRB, GPR12, GPR180, GSX1, GTF2F2, GTF3A, H2AC18, H2AC19, H2AC20, H2AC21, H2BC18, H2BC21, H3-7, H3C13, H3C14, H3C15, H4C14, H4C15, HJV, HMGB1, HNRNPA1L2, HS3ST3A1, HS3ST3B1, HS6ST3, HSPH1, HTR2A, ID1, IL17D, INTS6, IPO5, ITGA10, ITM2B, KATNAL1, KBTBD6, KBTBD7, KCNRG, KCTD12, KCTD4, KL, KLF5, KLHL1, KPNA3, LACC1, LATS2, LCP1, LHFPL6, LIX1L, LMO7, LNX2, LPAR6, LRCH1, LRRC63, LRRC75A, MAB21L1, MBNL2, MED4, MEDAG, MIPEP, MLNR, MPHOSPH8, MPRIP, MRPS31, MTIF3, MTMR6, MTRF1, MTUS2, MYCBP2, MYOCD, MZT1, N4BP2L1, N4BP2L2, NAA16, NBEA, NBPF10, NBPF11, NBPF12, NBPF14, NBPF15, NBPF19, NBPF20, NBPF26, NBPF9, NCOR1, NDFIP2, NEK3, NEK5, NEURL1B, NHLRC3, NOTCH2, NT5M, NUDT15, NUDT17, NUFIP1, NUP58, OLFM4, PABPC3, PAN3, PARP4, PCCA, PCDH17, PCDH20, PCDH8, PCDH9, PDE4DIP, PDS5B, PDX1, PDZK1, PEX11B, PHF11, PIAS3, PIBF1, PIGL, PMP22, POLR1D, POLR3C, POLR3GL, POMP, POSTN, POU4F1, PPIAL4A, PPIAL4C, PPIAL4D, PPIAL4E, PPIAL4F, PPIAL4G, PRKAB2, PROSER1, PRR20A, PRR20B, PRR20C, PRR20D, PRR20E, PSPC1, RAP2A, RASL11A, RB1, RBM26, RBM8A, RCBTB1, RCBTB2, RFC3, RFXAP, RGCC, RNASEH2B, RNF113B, RNF115, RNF17, RNF6, RPL21, RPL26L1, RUBCNL, RUMY2, RUMY3, RUMY4, RXFP2, SACS, SAP18, SCEL, SEC22B, SERP2, SERPINE3, SERTM1, SETDB2, SGCG, SHISA2, SIAH3, SLAIN1, SLC15A1, SLC25A15, SLC25A30, SLC46A3, SLC7A1, SLITRK1, SLITRK6, SMAD9, SMIM2, SOHLH2, SOX1, SOX21, SPACA7, SPART, SPATA13, SPMIP2, SPRY2, SPRYD7, SRGAP2B, SRGAP2C, STARD13, STK24, STOML3, SUCLA2, SUGT1, SUPT20H, TBC1D26, TBC1D4, TDRD3, TEKT3, TEX26, TFDP1, TGDS, THSD1, TNFRSF13B, TNFRSF19, TNFRSF1B, TNFSF11, TPT1, TRIM13, TRIM16, TRPC4, TRPV2, TSC22D1, TTC19, TUBA3C, TVP23C, TVP23C-CDRT4, TXNIP, UBL3, UCHL3, UFM1, UGGT2, URAD, USP12, USP32, USPL1, UTP14C, VPS36, VWA8, WASF3, WBP4, WDFY2, XPO4, ZAR1L, ZC3H13, ZDHHC20, ZMYM2, ZMYM5, ZNF286A, ZNF287, ZNF624, ZSWIM7

Column: 41598_2022_16341_MOESM3_ESM.xlsx-Table_S9-Table_S9_The_coefficients_of_corresponding_key_molecules
Caption: training set. 267 DE-mRNAs (including 184 up-regulated and 83 down-regulated mRNAs in HCC) (Fig. **S1**)  Supplementary Tables
Genes (7): ACKR5, ADH4, CDCA8, CTHRC1, ID1, NEIL3, STC2

Column: 41598_2022_16341_MOESM3_ESM.xlsx-Table_S9-Unnamed_6
Caption: training set. 267 DE-mRNAs (including 184 up-regulated and 83 down-regulated mRNAs in HCC) (Fig. **S1**)  Supplementary Tables
Genes (6): CCNA1, ID1, NBPF15, PCCA, PCDH9, POMP

Column: 41598_2022_16341_MOESM3_ESM.xlsx-Table_S9-Unnamed_8
Caption: training set. 267 DE-mRNAs (including 184 up-regulated and 83 down-regulated mRNAs in HCC) (Fig. **S1**)  Supplementary Tables
Genes (8): ARID1A, DNAH17, DNAH8, DOCK2, ID1, LRP1B, MUC5B, TP53
